Paper: PMC4427104
Source: Rummagene, which extracts columns of genes from supplementary tables. Genes are given as human symbols even where the study used another organism, and not in the table's order.

Column: pone.0126867.s001.docx-0-Gene_Name
Caption: PTEN, the tumor was homozygous for this mutation and the biological significance is uncertain (**S1 Table**)  Next-generation DNA sequencing results of tumorgraft tissue, sorted by read depth.CHROM: The chromosome; POS: The reference position, with the 1st base having position 1; DP: Approximate read depth; some reads may have been filtered; QUAL: Phred-scaled quality score for the assertion made in ALT using formula -10log_10*P where P = base-calling error probability. REF: The reference base; ALT: alternate non-reference allele; AF: allele frequency in the sample; NSC: non-synonymous coding. * Stop codon gained.(DOCX)  Click here for additional data file
Genes (5): CTNNB1, KRAS, PIK3CA, PTEN, TP53
